Paper: PMC5823271
Gene lists read by software from the paper's tables and supplementary files (Rummagene). Names were converted to human gene symbols, whatever the organism studied; row order is not kept.

Column: v1.xml-Table_2-Gene
Genes (5): BRCA2, DSP, GLA, LDLR, MYBPC3

Column: v1.xml-Table_3-Gene
Genes (13): APOB, BRCA1, BRCA2, DSP, KCNQ1, LDLR, MLH1, MYBPC3, MYL3, PKP2, RYR1, SCN5A, TP53
